Gene lists read by software from the paper's tables and supplementary files (Rummagene). Names were converted to human gene symbols, whatever the organism studied; row order is not kept.

Genes (11): CCT8 CST3 CLSTN1 PTPRF DSG2 ACTB RNH1 ACTN4 COL6A1 A2M SPON2
Column: oncotarget-10-4923.nxml--Abbreviation
Caption: different proteins were identified, 4 upregulated and 11 downregulated in response to PTEN expression (**Table 1**)  List of the PTEN-downregulated and upregulated secreted factors identified in the 2D-DiGE as the number of peptides found in the designated spots on the gel after infecting LNCaP cells with Ad-PTEN WTPSAPRRSPON2IGFBP-2CST3COL6A1RNH1LARCLSTN1A2MACTN4ACTBDSG2CCT8

Paper: PMC6697641
